Paper: PMC9016764
Source: Rummagene, which extracts columns of genes from supplementary tables. Genes are given as human symbols even where the study used another organism, and not in the table's order.

Column: sb2c00027.nxml--gene_source
Caption: expression of DC-specific genes and/or those which influence upregulation of TA during DC maturation (**Table 1**)  Sequence Description of Candidate DC-specific Transcription Factor Response Elements Identified Using a 7-Step Informatics Workflow as Described in Figure 1PMLSDC4TYROBPFPR3CCL22FCN1MRC1STAT2NFKBIACORO1ARBBP8ITGAXCD74C1orf162CD1A
Genes (15): C1orf162 CCL22 CD1A CD74 CORO1A FCN1 FPR3 ITGAX MRC1 NFKBIA PML RBBP8 SDC4 STAT2 TYROBP
